Paper: PMC6694123
Source: Rummagene, which extracts columns of genes from supplementary tables. Genes are given as human symbols even where the study used another organism, and not in the table's order.

Column: 42003_2019_553_MOESM3_ESM.xlsx-4_Figure_3A-Unnamed_3
Caption: constructed on the membrane of transwell insert stand. After equilibrium with growth medium for **1**  Supplementary Data 1
Genes (418): ABHD2 ABHD6 ACTN4 ACVR1 ACVRL1 ADAM10 ADAM15 ADAM17 ADARB1 ADIPOQ ADORA3 ADRA2A AKT2 ALDOA ALDOB ALDOC ALOX12 ALOX15B AMIGO1 AMIGO2 ANGPTL3 APC ARAP3 ARHGAP4 ARID2 ATP8A1 BCAR1 BCL2 BMP10 BMP2 BST2 CADM1 CADM2 CADM3 CADM4 CBLL1 CCAR1 CCL11 CCL24 CCL26 CCL3 CCL5 CCL7 CCN1 CCR1 CD200 CD226 CD274 CD84 CDH10 CDH11 CDH12 CDH13 CDH15 CDH16 CDH17 CDH18 CDH19 CDH2 CDH20 CDH22 CDH23 CDH24 CDH26 CDH3 CDH4 CDH5 CDH6 CDH7 CDH8 CDH9 CDHR1 CDHR2 CDHR3 CDHR4 CDHR5 CEACAM1 CEACAM6 CELSR1 CELSR2 CELSR3 CEP43 CGA CHRD CIB1 CITED2 CLIC4 CLSTN1 CLSTN2 CLSTN3 COL18A1 COL1A1 CORO1A CPEB1 CPNE3 CRIPTO CRTAM CSF1 CSF1R CTSH CX3CL1 CX3CR1 CXCL16 CYP1B1 DAB2 DACH1 DAG1 DAPK3 DCHS1 DCHS2 DDRGK1 DIAPH1 DLC1 DLG5 DPEP1 DPYSL3 DRD1 DRD2 DSC1 DSC2 DSC3 DSCAM DSCAML1 DSG1 DSG2 DSG3 DSG4 DUSP10 EDN1 EGFR ELP1 ELP3 ENG ENO1 ENO2 ENO3 EPHA1 EPPK1 ESAM F10 F2R F2RL1 F3 F7 FAM110C FAM89B FAT1 FAT2 FAT3 FAT4 FER FERMT3 FGF1 FGR FLCN FLT1 FOXF1 FSHB FUZ GAPDH GAPDHS GCK GCNT2 GPI GPNMB GRB7 GTPBP4 GTSE1 GYPC HAS2 HBEGF HGF HK1 HK2 HK3 HMCN2 HRAS HSPA5 IFITM1 IGF1 IGF1R IGFBP5 IGSF9 IGSF9B IL1B IL24 ILK INS INSM1 INSR IRS2 ITGA5 ITGA6 ITGAV ITGB1 JAK2 KANK1 KDR KIRREL3 KIT KRT16 LAMB1 LAMC2 LEF1 LGR6 LRRC15 LYN MAGI2 MAPK1 MAPRE1 MCAM MCTP1 MIA3 MIEN1 MIIP MMP14 MMP9 MPZL2 MYADM MYLK MYO1C MYOC NCR3 NF1 NF2 NHERF1 NISCH NKX2-1 NOG NOTCH1 NPTN NTF3 NTRK3 NUMB ONECUT1 ONECUT2 OSBPL8 PAK1 PCDH1 PCDH10 PCDH11X PCDH11Y PCDH12 PCDH15 PCDH17 PCDH18 PCDH19 PCDH20 PCDH7 PCDH8 PCDH9 PCDHA1 PCDHA10 PCDHA11 PCDHA12 PCDHA13 PCDHA2 PCDHA3 PCDHA4 PCDHA5 PCDHA6 PCDHA7 PCDHA8 PCDHA9 PCDHAC1 PCDHAC2 PCDHB1 PCDHB10 PCDHB11 PCDHB12 PCDHB13 PCDHB14 PCDHB15 PCDHB16 PCDHB2 PCDHB4 PCDHB5 PCDHB6 PCDHB7 PCDHB8 PCDHB9 PCDHGA12 PCDHGA2 PCDHGA3 PCDHGA5 PCDHGA7 PCDHGA8 PCDHGA9 PCDHGB1 PCDHGB2 PCDHGB3 PCDHGB4 PCDHGB6 PCDHGB7 PCDHGC3 PCDHGC4 PCDHGC5 PDCD10 PDGFA PDGFB PDGFC PDGFD PDGFRA PDGFRB PDPN PFKFB1 PFKFB2 PFKFB3 PFKFB4 PFKL PFKM PFKP PGAM1 PGAM2 PGK1 PGM2L1 PIK3CB PIK3CD PIK3R1 PKD1 PKLR PKP2 PLAU PLXNB2 PLXNB3 PODN PODXL PREX1 PRKCA PTEN PTK2 PTK2B PTN PTP4A1 PTPN23 PTPRJ PTPRK PTPRM PTPRT PTPRU PVR RAP2A RAP2B RAP2C RDX RECK RET RHOB RHOD RNF20 RNF41 ROBO1 ROBO2 ROR2 RRAS RRAS2 RUFY3 S1PR1 SACK1H SCAI SDCBP SDK1 SDK2 SEMA4D SERPINB3 SERPINE1 SFRP1 SFRP2 SHH SINHCAF SLIT2 SLURP1 SMAD3 SMAD7 SMAGP SNAI1 SNAI2 SOD2 SPAG9 SPHK1 SPRY2 SRF SRGAP1 SRGAP3 STC1 STK24 STX4 SULF1 SUN2 SYNE2 TBX5 TGFB1 TGFBR1 THBS1 THY1 TIAM1 TIE1 TIGIT TMEFF2 TMSB15B TNFAIP6 TP53INP1 TPI1 TPM1 TRIM32 TRIP6 TRO VCL VEGFA VIL1 WNT11 WNT4 WNT5B XBP1 ZMYND8 ZNF268 ZNF304 ZNF703

Column: 42003_2019_553_MOESM3_ESM.xlsx-6_Figure_4A-Unnamed_1
Caption: constructed on the membrane of transwell insert stand. After equilibrium with growth medium for **1**  Supplementary Data 1
Genes (26): ALDOA ALDOB ALDOC ENO1 ENO2 ENO3 GAPDH GAPDHS GCK GPI HK1 HK2 HK3 PFKFB1 PFKFB2 PFKFB3 PFKFB4 PFKL PFKM PFKP PGAM1 PGAM2 PGK1 PGM2L1 PKLR TPI1

Column: 42003_2019_553_MOESM3_ESM.xlsx-18_Figure_6B-Unnamed_2
Caption: constructed on the membrane of transwell insert stand. After equilibrium with growth medium for **1**  Supplementary Data 1
Genes (12): CDH1 CDH2 MMP2 SNAI1 SNAI2 TWIST1 VEGFA VEGFB VEGFC VEGFD ZEB1 ZEB2

Column: 42003_2019_553_MOESM3_ESM.xlsx-23_Figure_7C-Unnamed_2
Caption: constructed on the membrane of transwell insert stand. After equilibrium with growth medium for **1**  Supplementary Data 1
Genes (7): CDH1 CDH2 MMP2 SNAI1 SNAI2 ZEB1 ZEB2
